Gene lists read by software from the paper's tables and supplementary files (Rummagene). Names were converted to human gene symbols, whatever the organism studied; row order is not kept.

Genes (8): HAVCR2, PDCD1LG2, TIGIT, PDCD1, SIGLEC15, LAG3, CTLA4, CD274
Column: Table1.DOCX-1-genes
Caption: Click here for additional data file

Paper: PMC9873976
